Gene lists read by software from the paper's tables and supplementary files (Rummagene). Names were converted to human gene symbols, whatever the organism studied; row order is not kept.

Genes (8): ENAM, AHSG, ALB, AMBN, AMELX, MMP20, AMTN, DCD
Column: nihms-1541015.nxml--Protein
Caption: (AMBN), amelotin (AMTN), enamelin (ENAM), metalloproteinase-20 (MMP20) and alpha-2-HS-glycoprotein (AHSG, also known as FETUA; **Extended Data Tab. 2**)  Enamel proteome sequence coverage.Only proteins with 2 unique peptides in at least either MaxQuant or PEAKS searches were accepted. No protein matches in the dentine or blank extractions fulfilled this criterion. Primary entry refers to the Pongo abelii entry in UniProt for reference purposes. Protein sequence coverage in the final column indicates the coverage obtained after combining PEAKS and MaxQuant peptide recovery. For amino acid columns, numbers in brackets refer to amino acid positions uniquely identified in PEAKS or MaxQuant searchesAMELXAMBNAMTNENAMMMP20AHSGALBDCDB2MGK1C9

Paper: PMC6908745
